Paper: PMC10825541
Gene lists read by software from the paper's tables and supplementary files (Rummagene). Names were converted to human gene symbols, whatever the organism studied; row order is not kept.

Column: mmc1.docx-11-Surface_antigens
Genes (5): GP1BA, GP6, GP9, ITGA2B, ITGB3
